Paper: PMC4602333
Source: Rummagene, which extracts columns of genes from supplementary tables. Genes are given as human symbols even where the study used another organism, and not in the table's order.

Column: MI2015-453020.nxml--Unnamed_0
Caption: and PV patients (Table 2). MAP2K1 was significantly increased in CD34+ cells of PV (**Table 3**)  Inflammation signaling related gene expression in CD34+ cells of MPNsIL-6 signaling pathway related gene expressionCEBPBFOSMAP2K1RAF1SHC1CSNK2A1NF-κB signaling pathway related gene expressionTNFRSF1ANFKBIATRADDNFKB1TGF-beta signaling pathway related gene expressionCDKN2BID3TFDP1BMPR2TGFBR1TGFBR2IL-10 signaling pathway related gene expressionBLVRAIL10RBHMOX1
Genes (19): ID3, TRADD, CEBPB, CDKN2B, IL10RB, CSNK2A1, RAF1, HMOX1, TFDP1, FOS, MAP2K1, TGFBR1, BLVRA, TGFBR2, NFKB1, BMPR2, NFKBIA, SHC1, TNFRSF1A
